Paper: PMC11187004
Source: Rummagene, which extracts columns of genes from supplementary tables. Genes are given as human symbols even where the study used another organism, and not in the table's order.

Column: fimmu-15-1418025.nxml-Table_1-TLRs
Genes (5): TLR2 TLR3 TLR4 TLR7 TLR9

Column: fimmu-15-1418025.nxml-Table_2-TLRs
Genes (7): TLR2 TLR3 TLR4 TLR5 TLR7 TLR8 TLR9
